Source: Rummagene, which extracts columns of genes from supplementary tables. Genes are given as human symbols even where the study used another organism, and not in the table's order.

Genes (8): RPS15A AP2B1 PLP1 MRPS27 VIM HSP90B1 OPA1 HLA-A
Column: Table_2.docx-0-Gene_name
Caption: by mass spectrum. Among the identified candidate proteins, vimentin yielded the highest score ( **Supplementary Table S2**)  Click here for additional data file

Paper: PMC9235351
